Paper: PMC8493594 (part 1 of 2)
Gene lists read by software from the paper's tables and supplementary files (Rummagene). Names were converted to human gene symbols, whatever the organism studied; row order is not kept.

Column: NIHMS1738905-supplement-8.xlsx-Sheet1-Unnamed_1
Caption: study, including IFN, IL-6, and NF-κB signaling, supporting a stress-induced hyperinflammatory state (Figure 5C; **Table S8**)
Genes (2287): AASDH, AASDHPPT, AASS, AATF, ABCA5, ABCA9, ABCB1, ABCB10, ABCB7, ABCD1, ABCD2, ABCD3, ABHD14A, ABHD8, ABI2, ABRAXAS1, ACADM, ACADSB, ACD, ACOXL, ACP1, ACSBG1, ACSL6, ACSS2, ACTL10, ACTN4, ACTR3C, ACTR6, ACVR1, ACVR1C, ACVR2A, ACVR2B, ADAMTS6, ADAR, ADARB2, ADAT3, ADD3, ADGRG6, ADNP, ADPRHL1, ADPRM, ADPRS, ADRA2B, ADRM1, AFG2B, AGBL3, AGGF1, AGL, AGO3, AGPS, AHSA1, AIMP1, AIP, AK3, AK9, AKAP11, AKAP9, AKNA, AKR1E2, ALCAM, ALDH1A2, ALG10B, ALG12, ALG6, ALKBH8, ALPK2, ALPK3, ALYREF, ANAPC4, ANK3, ANKIB1, ANKMY2, ANKRA2, ANKRD10, ANKRD12, ANKRD13C, ANKRD16, ANKRD17, ANKRD26, ANKRD31, ANKRD36, ANKRD46, ANKRD49, ANP32E, ANXA1, AP1AR, AP3B1, AP5M1, AP5Z1, APBA3, APC, APH1A, API5, APOBEC3F, APOOL, APRT, AQR, ARB2A, ARFGAP2, ARFGEF1, ARFGEF2, ARG1, ARG2, ARGLU1, ARHGAP12, ARHGAP25, ARHGAP5, ARHGDIA, ARHGEF16, ARHGEF6, ARID1B, ARID2, ARID3B, ARIH2, ARL1, ARL13B, ARL14EP, ARL17A, ARL2, ARL6, ARMC1, ARMC3, ARMC8, ARMCX3, ARMCX5, ARPC1A, ARSG, ARSK, ART4, ASAP3, ASXL1, ASXL2, ATAD1, ATAD2B, ATAD5, ATE1, ATF1, ATG14, ATG4A, ATL2, ATM, ATOSA, ATP11C, ATP13A3, ATP1B1, ATP23, ATP2A3, ATP2B1, ATP2C1, ATP5F1D, ATP5MC1, ATP5MC2, ATP6AP1, ATP6V0A1, ATP6V1C2, ATP6V1F, ATP8A1, ATR, ATRAID, ATRX, ATXN2, AVPR2, AXIN1, AZI2, B3GALT4, B3GAT3, B3GLCT, B3GNT9, B4GALT4, BABAM2, BAG2, BANF1, BAP1, BATF2, BAX, BBC3, BBLN, BBS2, BBS7, BBS9, BBX, BCAT2, BCKDK, BCL2, BCL2L12, BCL3, BCL7A, BCLAF1, BDP1, BET1, BEX1, BFSP2, BICDL2, BIK, BIRC6, BLACAT1, BLCAP, BLTP1, BLTP3A, BLZF1, BMPR2, BNIPL, BORA, BPTF, BRAF, BRCC3, BRD10, BRIP1, BRWD1, BST2, BTAF1, BTBD2, BTBD7, BTN2A1, BTRC, BUB3, C10orf105, C11orf24, C11orf58, C11orf68, C11orf98, C14orf93, C15orf40, C17orf107, C19orf25, C1QTNF12, C1orf122, C1orf167, C1orf54, C1orf87, C20orf204, C2CD5, C3orf18, C5AR2, C5orf24, C6orf47, C6orf89, C8orf82, C9orf85, CA6, CAAP1, CABLES2, CACHD1, CADM4, CAMK4, CAMSAP2, CAND1, CANT1, CANX, CAPN13, CAPN7, CAPRIN1, CAPRIN2, CARD19, CARF, CASD1, CASKIN1, CASP6, CASP8AP2, CAVIN3, CBFA2T3, CBX1, CBX7, CCAR1, CCDC102B, CCDC106, CCDC138, CCDC14, CCDC167, CCDC174, CCDC186, CCDC25, CCDC59, CCDC66, CCDC85B, CCDC9, CCDC91, CCDC93, CCDC97, CCM2L, CCNC, CCNK, CCNT2, CCR10, CCSAP, CCSER2, CCT6A, CD19, CD200R1, CD22, CD226, CD300A, CD34, CD69, CD72, CD74, CD79A, CD79B, CD82, CDC14A, CDC27, CDC37L1, CDC42EP1, CDC50B, CDK17, CDK20, CDK2AP2, CDK5R1, CDK6, CDK8, CDKN2AIP, CDO1, CDYL, CEACAM1, CEACAM3, CEACAM4, CEBPG, CELF1, CELSR3, CENPC, CENPF, CENPQ, CEP120, CEP135, CEP162, CEP170, CEP20, CEP290, CEP350, CEP57, CEP70, CEP78, CEP83, CEP85L, CERS4, CERS5, CERS6, CETN3, CFAP161, CFAP298, CFAP58, CFAP92, CFL1, CGGBP1, CGN, CGREF1, CHCHD10, CHD5, CHD6, CHD9, CHLSN, CHM, CHML, CHMP2A, CHORDC1, CHRAC1, CHST8, CHSY1, CILK1, CISD2, CISD3, CKAP2, CLASP2, CLCC1, CLDN12, CLDN9, CLDND1, CLEC12A, CLEC12B, CLEC17A, CLEC2L, CLEC7A, CLINT1, CLIP4, CLK1, CLK4, CLOCK, CLP1, CMPK1, CMPK2, CMTM3, CNGA4, CNIH1, CNIH2, CNOT6L, CNP, CNRIP1, CNST, COA3, COL10A1, COL24A1, COL4A3, COL4A4, COL6A1, COMMD3, COMMD7, COMT, COPE, COPRS, COPS2, COPS7A, CORO2B, COX8A, CPEB3, CPLANE1, CPNE5, CRACR2A, CRBN, CREB3, CREBL2, CREBZF, CRIM1, CRY1, CSDE1, CSF1, CSF2RB, CSF3R, CSK, CSN1S1, CSNK1G2, CSNK2B, CSPP1, CSRNP1, CSRP1, CST3, CTNNAL1, CTNNB1, CTNNBIP1, CTNNBL1, CTR9, CTRC, CTTN, CUL2, CUL5, CUTA, CWC22, CWC27, CWF19L2, CXCL1, CXCL2, CXCL8, CXCR1, CYB561A3, CYB561D2, CYGB, CYP11A1, CYP26C1, CYP2D7, CYP4F3, CYTH4, DAAM1, DAAM2, DAP, DAPK3, DAZAP2, DBF4, DBNDD1, DBT, DCAF15, DCBLD2, DCST2, DCTD, DCTN3, DCTN6, DCTPP1, DCUN1D4, DCXR, DDA1, DDX1, DDX20, DDX39B, DDX3X, DDX41, DDX43, DDX46, DDX5, DDX50, DEF6, DEK, DENND4A, DENND4C, DENND6A, DENR, DEPDC7, DERL3, DESI2, DGKE, DGKH, DGLUCY, DGUOK, DHDH, DHFR2, DHX15, DHX29, DHX36, DHX57, DHX9, DIP2A, DIP2C, DIPK2A, DIS3, DLG1, DLL1, DMRTC2, DMTF1, DNAAF2, DNAH17, DNAJA4, DNAJB14, DNAJC13, DNAJC19, DNAJC2, DNAL4, DND1, DNM1L, DNTTIP2, DOCK1, DOCK10, DOCK11, DOCK7, DOCK9, DOK1, DOP1A, DORIP1, DPEP2, DPEP3, DPF2, DPM3, DPP7, DPP8, DPY19L2, DRAP1, DRC7, DSTYK, DTNA, DTNBP1, DTX1, DTX2, DTX3L, DUS4L, DYNC1I2, DYNC1LI2, DYNC2H1, DYNC2LI1, DYNLRB1, DYNLT2, DYNLT3, DZANK1, ECHS1, ECI1, ECPAS, EDC3, EDF1, EDRF1, EEA1, EEF1A1, EEF1B2, EFCAB7, EFHC1, EFHD2, EHBP1, EHD2, EHF, EIF2A, EIF2AK2, EIF2AK4, EIF3A, EIF3E, EIF3J, EIF4A2, EIF4A3, EIF4B, EIF4E, EIF5, EIF5A, EIPR1, ELK4, ELMO1, ELP2, ELP4, EMC8, EMD, EMP3, EMSY, ENDOG, ENDOV, ENOPH1, ENPP2, ENTPD2, ENTPD4, ENTPD7, EPB41L4B, EPC1, EPHB1, EPPK1, EPS15L1, EPS8, EPSTI1, ERCC5, ERCC6, ERCC6L, ERCC6L2, ERFE, ERLEC1, ERMAP, ESS2, ETAA1, ETFB, ETNK1, ETV6, ETV7, EVA1B, EVI5L, EXOC3L1, EXOC3L4, EXOSC5, EXOSC9, EXTL2, EZH1, EZH2, F11R, FAAH, FAAP24, FADS3, FAM107B, FAM120C, FAM133B, FAM135A, FAM13A, FAM149A, FAM169A, FAM171B, FAM174B, FAM174C, FAM177A1, FAM184A, FAM199X, FAM209A, FAM219A, FAM229B, FAM3A, FAM43A, FAM47E, FAM76B, FAM89B, FAM8A1, FANCM, FAP, FASTKD1, FASTKD2, FASTKD5, FBLN1, FBN1, FBN2, FBRS, FBXL13, FBXL17, FBXO11, FBXO22, FBXO3, FBXO34, FBXO45, FBXO5, FBXO6, FBXW11, FCER2, FCHO1, FCHSD1, FCRL4, FDPS, FDXR, FEM1B, FERMT3, FERRY3, FFAR2, FFAR3, FGF9, FGFR1OP2, FGFR4, FGGY, FIBP, FKBP3, FKBPL, FLAD1, FLT3, FMNL1, FMO4, FNBP1L, FNDC11, FNDC3A, FNIP2, FNTA, FNTB, FOLR3, FOXI1, FOXK1, FOXO3, FOXP3, FPGT-TNNI3K, FPR2, FRA10AC1, FRYL, FSAF1, FSTL1, FUBP1, FUOM, FXR1, FXR2, FXYD6, FYTTD1, G2E3, G3BP2, G6PC3, GADD45B, GALE, GALK1, GALNT11, GALNT8, GALNTL6, GATAD2A, GATC, GBP6, GCC1, GCC2, GCNA, GCNT4, GDF10, GDI1, GEMIN2, GEMIN7, GEN1, GFM2, GGACT, GHDC, GIMAP2, GIMAP7, GK5, GLCCI1, GLMN, GLRX2, GLS, GMPS, GNA11, GNA15, GNG3, GNL3, GNPAT, GNPDA1, GNRH1, GOLGA4, GOLT1B, GOPC, GORAB, GORASP1, GPALPP1, GPAM, GPAT2, GPATCH11, GPATCH2L, GPATCH8, GPBAR1, GPBP1, GPKOW, GPN2, GPR135, GPR162, GPR171, GPR174, GPR55, GPR85, GPRIN1, GPSM2, GPX3, GRAMD2B, GRB14, GRIP1, GRPEL2, GRSF1, GSG1L, GSTP1, GSX2, GTF3C3, GTF3C4, GTF3C6, GTPBP4, GTPBP8, GUCY2C, GXYLT1, H1-10, H2BC4, H2BC7, H3C11, H4C8, HAAO, HACD2, HACE1, HAT1, HAUS3, HBG1, HBS1L, HCAR2, HCAR3, HCST, HDAC1, HDAC2, HDAC3, HEATR5B, HECTD1, HELLS, HELZ2, HEMK2, HERC4, HERC5, HEYL, HIGD2A, HIKESHI, HINT3, HIPK1, HIRA, HKDC1, HLA-A, HLA-B, HLA-DMA, HLA-DMB, HLA-DRB1, HLA-E, HLA-F, HLTF, HLX, HMGCL, HMGXB4, HMOX1, HNRNPA2B1, HNRNPDL, HNRNPU, HORMAD1, HOXA7, HP1BP3, HPGDS, HRAS, HS1BP3, HS3ST3B1, HSD11B1L, HSD17B10, HSD17B13, HSDL1, HSF2, HSH2D, HSP90AA1, HSPA14, HSPA8, HSPD1, HSPH1, HTR6, HTRA2, HUS1, HVCN1, IBTK, ICA1L, ICAM1, ICAM2, ICE1, ICE2, ID1, IDE, IDH3G, IFI16, IFI27, IFI35, IFI44, IFI44L, IFI6, IFIT1, IFIT2, IFIT3, IFIT5, IFITM3, IFT25, IFT43, IFT54, IFT57, IFT74, IGIP, IGL, IL17RC, IL1RN, IL40, IL4I1, IL6ST, IL7R, IMMP1L, IMPA1, INAFM1, INCA1, ING2, ING3, INKA1, INO80D, INPP4A, INSC, INSIG2, INTS13, INTS2, INTS6L, IP6K1, IPO5, IPO7, IPO8, IQCH, IQCN, IQGAP2, IRF1, IRF2, IRF7, ISG15, ISG20, ISG20L2, ISM1, ISOC2, ITGA4, ITGA5, ITGA9, ITGAV, ITGB3BP, ITPA, ITPK1, ITPKC, IVNS1ABP, JAG1, JMJD4, JMJD7-PLA2G4B, JMJD8, JMY, JRKL, KALRN, KANK3, KANSL1, KANSL2, KAT6B, KATNB1, KATNBL1, KAZN, KBTBD6, KCNAB2, KCNE2, KCNG1, KCNK13, KCNK7, KCNT1, KCTD1, KCTD13, KCTD3, KCTD9, KDM3A, KDM4C, KDM6A, KDM6B, KIAA0040, KIAA1328, KIAA1586, KIDINS220, KIF14, KIF18A, KIF19, KIF2A, KIF5B, KIF9, KIFAP3, KIT, KLF12, KLF2, KLHDC2, KLHDC7B, KLHL11, KLHL20, KLHL24, KLHL28, KLHL4, KLHL9, KLRC1, KLRC2, KLRC4, KNDC1, KNOP1, KPNA3, KPTN, KRABD5, KREMEN2, KRT1, KRT23, KTN1, LACTB2, LAMTOR2, LAMTOR4, LARP1B, LARP4, LATS1, LCN8, LCNL1, LCORL, LCP2, LEMD2, LEMD3, LGALS12, LHFPL5, LILRA2, LIMS2, LIN52, LINS1, LMBR1L, LMBRD2, LMLN, LMO7, LNPEP, LNPK, LONP2, LPAR6, LRFN1, LRIG1, LRPPRC, LRRC23, LRRC3, LRRC40, LRRC43, LRRC61, LRRC8C, LRWD1, LSM12, LSM2, LSM4, LSM8, LSP1, LTA, LTBR, LTN1, LUC7L3, LXN, LY6E, LY6G5C, LYPLA2, LYSMD2, MACROD2, MAFF, MAGEH1, MAK16, MAMDC2, MAN1A2, MAN2A1, MANBAL, MAP1LC3A, MAP1LC3B2, MAP3K11, MAP3K14, MAP3K21, MAP3K7, MAP4K2, MAP4K3, MAP4K5, MAP7D1, MAP7D2, MAP9, MAPK13, MAPK6, MAPK8, MARCKSL1, MAST4, MATR3, MBD3, MBIP, MBLAC1, MBLAC2, MBNL1, MBNL2, MBNL3, MBOAT7, MBTD1, MCRIP1, MDH1B, MDH2, ME1, MECOM, MED23, MED26, MED6, MEFV, MEPCE, METAP2, METTL15, METTL18, METTL26, METTL27, METTL6, MFAP1, MFN1, MFN2, MFSD8, MGAT1, MGAT4A, MIB1, MICB, MID1IP1, MIER2, MIER3, MIGA1, MILR1, MINDY3, MIS18BP1, MKRN3, MLF2, MLLT10, MLLT3, MLST8, MMEL1, MMP25, MNMIP1, MOB3A, MOCS1, MON2, MORC4, MORN4, MOSPD3, MPP7, MPV17, MPV17L2, MRFAP1L1, MRM2, MRPL1, MRPL12, MRPL2, MRPL20, MRPL27, MRPL28, MRPL32, MRPL39, MRPL4, MRPL41, MRPL44, MRPL49, MRPL50, MRPS11, MRPS18A, MRPS28, MRPS35, MRS2, MRTFB, MSANTD4, MSH3, MSI2, MSRA, MT1X, MTCH2, MTERF1, MTERF4, MTF2, MTG2, MTIF2, MTMR14, MTMR8, MTNAP1, MTREX, MTRF1, MTRR, MTUS2, MTX3, MUL1, MVB12A, MVD, MX1, MX2, MYCBP2, MYH7B, MYLK, MYO1C, MYO1F, MYO6, MYO9A, MYPOP, MZB1, N4BP2, N4BP3, NAA16, NAA25, NAA60, NABP2, NADK2, NAE1, NANP, NAP1L1, NAP1L2, NAP1L3, NAPEPLD, NAT14, NBDY, NBEA, NCAPH2, NCBP1, NCBP3, NCKAP1, NDC80, NDE1, NDRG1, NDUFA5, NDUFAF7, NDUFB11, NDUFB8, NDUFS7, NDUFS8, NECAB2, NECAB3, NEDD1, NEDD4, NEK1, NELFE, NEMF, NET1, NEU1, NFKB2, NFKBIB, NFKBIE, NFXL1, NFYB, NFYC, NHERF1, NHLRC3, NHP2, NIBAN3, NIFK, NINJ1, NIPA1, NIPBL, NIPSNAP2, NKAPD1, NKRF, NKTR, NLK, NMD3, NOC4L, NOP58, NOS2, NOTCH1, NPC2, NPEPL1, NPM1, NPTX1, NR1H2, NRIP1, NRIP3, NRM, NRSN2, NSA2, NSDHL, NSG2, NSMCE4A, NSUN4, NTHL1, NTNG2, NUAK2, NUBP1, NUBPL, NUCB2, NUCLEOLIN, NUDC, NUDCD1, NUDCD2, NUDT13, NUDT14, NUDT16L1, NUDT21, NUDT4, NUF2, NUP107, NUP35, NUP42, NUP54, NUS1, NXN, OARD1, OAS1, OAS2, OAS3, OASL, OBI1, OCEL1, OCLN, ODAD3, ODF2L, ODR4, OGT, OLA1, OLIG1, OMA1, OPA1, OPRL1, OPTN, OR1L8, ORAI1, ORAI3, ORMDL1, OSBPL2, OTOF, OTUB1, OTUD4, OTUD5, OXNAD1, OXR1, P2RX1, P2RX4, PABIR2, PABIR3, PABPN1L, PAF1, PAFAH1B3, PAG1, PAIP1, PAK1IP1, PALS1, PAN3, PANK3, PANX2, PARD3B, PARP2, PARP9, PASK, PATL1, PAXBP1, PBRM1, PBX3, PCBD2, PCBP3, PCDHGA10, PCDHGB5, PCF11, PCK2, PCM1, PCMTD1, PCMTD2, PCNP, PCNX3, PCNX4, PDCD10, PDCD1LG2, PDCD2, PDE2A, PDE3B, PDE4D, PDE8A, PDIK1L, PDK4, PDLIM1, PDLIM2, PDP1, PDS5A, PDS5B, PEBP4, PEF1, PEMT, PEPD, PEX1, PEX10, PEX16, PEX39, PGAP1, PGAP4, PGBD2, PGPEP1, PHACTR1, PHACTR2, PHC3, PHEX, PHF1, PHF10, PHF3, PHLDA1, PHPT1, PI15, PI3, PIBF1, PIGA, PIGK, PIGN, PIGR, PIGX, PIK3C2A, PIK3C3, PIK3R1, PIK3R4, PIK3R5, PILRA, PIM2, PKD2, PKIB, PKIG, PKN3, PKP3, PLA2G7, PLAAT3, PLCB1, PLCL1, PLCL2, PLEKHG3, PLEKHH2, PLEKHJ1, PLEKHM1, PLEKHM2, PLEKHO1, PLPP6, PLRG1, PLSCR1, PM20D2, PMEL, PML, PMPCB, PMS1, PMVK, PNISR, PNN, PNO1, PNOC, POF1B, POGLUT1, POLA1, POLDIP2, POLK, POLR1E, POLR2B, POLR2G, POLR3B, POLR3F, POLR3G, POMZP3, POT1, POU2F2, PPARD, PPCDC, PPHLN1, PPIF, PPIG, PPIP5K2, PPP1CA, PPP1R11, PPP1R12B, PPP1R14B, PPP1R15A, PPP1R17, PPP1R18, PPP1R1B, PPP1R37, PPP1R7, PPP1R9B, PPP2R1A, PPP3CB, PPP4R3B, PPP6R3, PPWD1, PRAF2, PRCC, PRDM10, PRDM15, PREPL, PRG4, PRKAA1, PRKAB2, PRKACA, PRKACB, PRKCZ, PRKD2, PRKD3, PRMT1, PRMT2IP, PROB1, PROM1, PRORP, PRP4K, PRPF18, PRPF38B, PRPF39, PRPF40A, PRR14, PRR22, PRR7, PRRC1, PRRC2C, PSENEN, PSMA6, PSMB2, PSMB3, PSMB5, PSMB8, PSMB9, PSMC2, PSMC4, PSMD7, PSMD8, PSME1, PSME3IP1, PSPN, PTAFR, PTAR1, PTBP2, PTCD3, PTER, PTK6, PTP4A3, PTPN11, PTPN13, PTPN22, PTPN3, PTPN6, PTPRN2, PUF60, PUM1, PUM2, PURA, PWWP2A, PWWP2B, PXDNL, PXN, PXYLP1, RAB11FIP2, RAB12, RAB23, RAB28, RAB37, RAB3GAP2, RAB3IP, RAB5C, RAB8A, RAB9B, RABL6, RAC2, RAD1, RAD17, RAD52, RADX, RAI1, RALGAPA1, RALGAPB, RALY, RANBP2, RANBP3, RANBP6, RAP1B, RAPGEFL1, RARA, RASA1, RASA4, RAVER2, RBAK, RBBP6, RBCK1, RBM12B, RBM17, RBM22, RBM23, RBM25, RBM26, RBM27, RBM39, RBM41, RBM42, RBMX, RBMXL1, RCE1, RCN2, RCVRN, RDH14, RDX, RECK, RECQL, RELA, RELB, RELCH, REM2, REST, REV1, REV3L, REXO2, RFC1, RFC3, RFESD, RFFL, RFX3, RFX7, RGL3, RGS5, RHBDD2, RHOB, RIF1, RIGI, RILPL1, RIMKLB, RINL, RIOK2, RIOK3, RIOX2, RIPOR1, RITA1, RLF, RLIG1, RLN1, RMC1, RNASE3, RNASET2, RNF103, RNF115, RNF122, RNF138, RNF152, RNF19A, RNF19B, RNF20, RNF24, RNF6, RNGTT, RO60, ROCK1, RPAP2, RPE, RPH3AL, RPL11, RPL27, RPL31, RPL34, RPL37, RPL4, RPL5, RPL6, RPP25, RPP25L, RPS15A, RPS18, RPS20, RPS24, RPS25, RPS26, RPS6, RPS6KA3, RPS6KA6, RPS6KB1, RPS7, RPS8, RRH, RRP36, RSAD2, RSF1, RSL1D1, RSL24D1, RSRC2, RTEL1, RTF1, RTKN2, RTL8A, RTL8C, RTN1, RTN4RL2, RUFY2, RUNX1, RXYLT1, RYK, SACK1A, SACM1L, SACS, SAMD12, SAMD14, SAMD4B, SASH3, SATB1, SAXO1, SAXO2, SAXO6, SBDS, SBNO1, SCAF1, SCAMP1, SCAMP2, SCAMP4, SCAND1, SCARF1, SCML2, SCN1B, SCN3A, SCN4A, SCNM1, SCOC, SCUBE3, SCYL1, SCYL2, SDF2L1, SDF4, SEC11C, SEC13, SEC14L5, SEC24A, SEC24B, SEC63, SECTM1, SELENOI, SELENOM, SELENOO, SELPLG, SEMA3A, SEMA3B, SEMA4B, SENP6, SENP7, SEPSECS, SEPTIN3, SEPTIN4, SEPTIN7, SERPINE1, SERPING1, SERTAD1, SESN1, SETD2, SETD3, SETDB2, SF3A2, SF3B1, SF3B4, SFMBT2, SGIP1, SGK1, SGPP1, SH2B2, SH2D5, SH3YL1, SHFL, SHISA5, SHLD2, SHPRH, SIGLEC1, SIGLEC5, SIRAL2, SIRT1, SKIC3, SKIC8, SLC10A3, SLC10A7, SLC12A2, SLC16A5, SLC16A7, SLC19A2, SLC1A2, SLC22A14, SLC22A23, SLC25A1, SLC25A11, SLC25A19, SLC25A36, SLC26A2, SLC27A4, SLC30A5, SLC30A9, SLC33A1, SLC35A3, SLC35A4, SLC35F6, SLC38A11, SLC39A10, SLC39A3, SLC39A6, SLC39A7, SLC39A8, SLC3A2, SLC43A2, SLC49A3, SLC4A7, SLC50A1, SLC52A1, SLC5A3, SLC61A1, SLC67A1, SLC67A2, SLC9A3, SLC9A6, SLMAP, SLPI, SLTM, SMARCA2, SMARCA5, SMARCD2, SMARCE1, SMC2, SMC3, SMC4, SMC5, SMC6, SMIM29, SMIM43, SMPDL3B, SMUG1, SMYD2, SNAI3, SNORC, SNRNP35, SNRNP48, SNRPB, SNU13, SNX17, SNX19, SNX4, SNX8, SOCS5, SOFU1, SON, SORCS3, SOS1, SOX4, SP110, SPACA6, SPACDR, SPAG16, SPATA2, SPATA24, SPATA2L, SPATA6, SPCS1, SPCS2, SPHK1, SPHK2, SPI1, SPIN1, SPMIP6, SPTSSB, SQSTM1, SRCAP, SREK1, SRM, SRPRA, SRSF1, SRSF10, SRSF11, SRSF2, SRSF6, SRSF7, SRSF8, SS18, SS18L1, SSB, SSU72, ST6GALNAC2, STAB2, STARD10, STARD13, STAT3, STAT5A, STBD1, STEAP4, STK26, STPG4, STRADA, STT3B, STXBP4, SUB1, SUCO, SUGT1, SULT1A1, SULT1A2, SUMO3, SUPT16H, SYCP2, SYCP2L, SYNCRIP, SYNGR1, SYNGR2, SYNGR3, TAB1, TACC3, TADA3, TAF1, TAF11L2, TAF1D, TAF3, TAP1, TAPBPL, TARS1, TAS1R3, TAS2R14, TAS2R43, TAS2R5, TAS2R60, TASOR, TASP1, TATDN1, TAX1BP1, TBC1D12, TBC1D19, TBC1D32, TBC1D4, TBCE, TBCEL, TBCK, TBX6, TBXA2R, TC2N, TCEAL1, TCERG1, TCF12, TCP11L2, TDG, TDRD3, TEAD2, TECPR2, TEK, TEKT5, TENT2, TENT4B, TENT5C, TERF1, TET1, TEX264, TEX30, TFB2M, TFDP2, TGDS, TGIF2, THAP4, THG1L, THOC1, THOC2, THOC3, THUMPD1, TIA1, TIAL1, TICAM2, TIGD1, TIMCC, TIMM10, TIMM22, TIMM50, TINAGL1, TIPE3, TJP2, TLX2, TM2D2, TM9SF3, TMBIM4, TMEM106B, TMEM115, TMEM117, TMEM121B, TMEM126B, TMEM140, TMEM154, TMEM160, TMEM161B, TMEM168, TMEM169, TMEM175, TMEM179B, TMEM219, TMEM237, TMEM245, TMEM253, TMEM255A, TMEM39B, TMEM42, TMEM68, TMEM79, TMEM86A, TMEM87A, TMEM87B, TMOD1, TMPO, TMTC2, TMX2, TMX3, TNFAIP2, TNFAIP8, TNFRSF10C, TNFRSF19, TNFRSF1A, TNFRSF1B, TNNT3, TNRC18, TOGARAM1, TOM1, TOMM5, TOMM7, TOMM70, TOP2B, TOP3A, TOPBP1, TOX2, TPM2, TPP2, TPRA1, TPT1, TRAF2, TRAF3IP2, TRAFD1, TRAPPC1, TRAPPC13, TRAPPC8, TRAT1, TREML2, TRERF1, TRIB3, TRIM10, TRIM16, TRIM2, TRIM21, TRIM38, TRIM4, TRIM40, TRIM5, TRIM69, TRIOBP, TRIP11, TRMT10C, TRMT11, TRMT13, TRNT1, TRPM7, TRPV4, TSC22D2, TSC22D4, TSLIG2, TSLIG3B, TSN, TSPAN15, TSPYL4, TST, TTC13, TTC14, TTC17, TTC19, TTC21B, TTC28, TTC32, TTC33, TTC39B, TUBA1B, TUBB2A, TUFT1, TYK2, TYW1, TYW3, TYW5, U2SURP, UBA2, UBA3, UBE2L3, UBE2L6, UBE2V2, UBE3A, UBE4A, UBN1, UBN2, UBOX5, UBP1, UBQLN1, UBQLN2, UBR3, UBR5, UBXN4, UBXN8, UCN2, UFL1, UFM1, UFSP2, UHMK1, UHRF2, ULK1, ULK4, UNC13D, UNC93B1, UPK3A, UPK3B, UQCC6, UQCRB, UQCRHL, USO1, USP14, USP16, USP18, USP24, USP31, USP33, USP34, USP46, USP47, USP53, USP7, UST, UTP15, UTP23, UTRN, VAC14, VAMP2, VDR, VEZT, VIRMA, VMA12, VPREB3, VPS13A, VPS18, VPS36, VPS39, VPS4A, VPS50, VPS54, VRK1, VRK2, VSTM2B, VWA7, VWA8, WAPL, WAS, WASL, WBP1, WDHD1, WDR1, WDR11, WDR12, WDR18, WDR35, WDR37, WDR43, WDR48, WDR55, WDR7, WDR75, WDR89, WFDC1, WIPF2, WNT10A, WNT6, WWC2, WWC3, WWP1, WWP2, XAB2, XAF1, XPA, XPO4, XPOT, XYLT1, YIF1A, YIF1B, YJU2, YOD1, YPEL2, YTHDC2, ZBED5, ZBP1, ZBTB1, ZBTB11, ZBTB2, ZBTB35, ZBTB38, ZBTB41, ZBTB44, ZC3H10, ZC3H13, ZC3H15, ZC3H3, ZC3H7A, ZCCHC2, ZDHHC11B, ZDHHC17, ZDHHC18, ZDHHC21, ZDHHC24, ZDHHC5, ZEB1, ZFAND1, ZFAT, ZFC3H1, ZFP14, ZFP28, ZFP30, ZFP37, ZFP62, ZFP69, ZFP69B, ZFR, ZFX, ZFYVE27, ZFYVE9, ZGLP1, ZHX2, ZKSCAN1, ZMAT1, ZMAT5, ZMYM1, ZMYM2, ZMYM4, ZMYM5, ZMYND11, ZNF12, ZNF121, ZNF138, ZNF146, ZNF18, ZNF181, ZNF182, ZNF184, ZNF185, ZNF200, ZNF213, ZNF217, ZNF22, ZNF235, ZNF25, ZNF26, ZNF277, ZNF280D, ZNF286A, ZNF292, ZNF302, ZNF304, ZNF326, ZNF33B, ZNF345, ZNF354B, ZNF354C, ZNF358, ZNF37A, ZNF407, ZNF408, ZNF420, ZNF430, ZNF440, ZNF446, ZNF449, ZNF45, ZNF451, ZNF470, ZNF473, ZNF480, ZNF483, ZNF484, ZNF507, ZNF518A, ZNF546, ZNF563, ZNF569, ZNF573, ZNF576, ZNF577, ZNF583, ZNF594, ZNF605, ZNF615, ZNF627, ZNF638, ZNF639, ZNF644, ZNF646, ZNF649, ZNF654, ZNF658, ZNF668, ZNF669, ZNF672, ZNF675, ZNF680, ZNF681, ZNF688, ZNF695, ZNF710, ZNF718, ZNF721, ZNF723, ZNF749, ZNF75D, ZNF768, ZNF800, ZNF816, ZNF823, ZNF839, ZNF84, ZNF865, ZNF883, ZNF891, ZNF91, ZNF92, ZNFX1, ZNHIT1, ZRANB2, ZRANB3, ZRSR2, ZSWIM4, ZUP1, ZXDA, ZYX
